Paper: PMC8406600
Gene lists read by software from the paper's tables and supplementary files (Rummagene). Names were converted to human gene symbols, whatever the organism studied; row order is not kept.

Column: 12940_2021_Article_786.nxml--Inflammatory_mediators_pg_mL; 12940_2021_786_MOESM1_ESM.docx-4-Inflammatory_Marker; 12940_2021_786_MOESM1_ESM.docx-5-Inflammatory_Marker; 12940_2021_786_MOESM1_ESM.docx-6-Inflammatory_Marker; 12940_2021_786_MOESM1_ESM.docx-7-Inflammatory_Marker
Caption: In Table **4**  Distribution of inflammatory mediators (pg/mL) in AE-IPF and stable patientsWhole cohort (n = 93)All patients(n = 93)IL-1aIL-1bIL-4IL-5IL-6IL-8IL-10IL-13MCP-1MIP-1aMIP-4MMP1MMP7MMP9TNFaTGFb1OPN
Genes (11): IL6, MMP1, IL13, MMP7, CCL18, CCL2, IL4, MMP9, IL10, SPP1, IL5
